Paper: PMC7873277
Gene lists read by software from the paper's tables and supplementary files (Rummagene). Names were converted to human gene symbols, whatever the organism studied; row order is not kept.

Column: 41467_2021_21188_MOESM4_ESM.xlsx-Fig_6-Fig_6d
Genes (9): AFF2 AGL EPDR1 ERC2 LACC1 LELP1 MIPOL1 TDRP TRAT1

Column: 41467_2021_21188_MOESM4_ESM.xlsx-Fig_S5-Fig_S5a
Genes (6): BMP2 GDF6 PRKCB RPS6KA5 SHROOM2 ZNF462
